Paper: PMC5116583
Source: Rummagene, which extracts columns of genes from supplementary tables. Genes are given as human symbols even where the study used another organism, and not in the table's order.

Column: srep37606.nxml--gene_name
Caption: we investigated six proteins from published proteomic data. As shown in Fig. 5 and **Table 3**  The expression of six proteins referred by the human protein atlas databaseCDH3PLAUCTSDLFNGDNAJB11PPT1
Genes (10): APLP2 B4GALT4 CDH3 COL18A1 DNAJB11 LAMB3 MMP13 NUCLEOLIN PLAU SEMA3B

Column: srep37606.nxml--Gene
Caption: we investigated six proteins from published proteomic data. As shown in Fig. 5 and **Table 3**  The expression of six proteins referred by the human protein atlas databaseCDH3PLAUCTSDLFNGDNAJB11PPT1
Genes (6): CDH3 CTSD DNAJB11 LFNG PLAU PPT1

Column: srep37606-s7.xlsx-Sheet1-Supplemental_Table_S6_The_161_differentially_expression_proteins_were_searched_againest_Human_plasma_database; srep37606-s3.xlsx-DEP-Supplemental_Table_2_List_of_161_proteins_differentially_expression_by_PC-1_0_and_PC-1_pancreatic_cancer_cells_with_fold_change_1_5
Caption: Supplemental Table S6
Genes (161): ACTN1 ACTN4 ACTR2 ACTR3 AHCY AHSA1 ANP32A APLP2 APP APRT ARCN1 ARPC1B ARPC2 ATP6AP2 B4GALT4 BMP1 BUB3 BZW2 CALM1 CALR CALU CAPRIN1 CAPZB CCN1 CCT3 CCT7 CCT8 CDH3 CFL1 CHID1 CLIC1 CLIC4 CLSTN1 COL18A1 COL4A1 COPA COPE COPS4 COPS5 CTSD DAG1 DDB1 DNAJB11 DPYSL2 EEF1G EEF2 EFEMP2 EIF2S1 EIF2S3 EIF3D EIF3E EIF3I EIF3L EIF3M EIF4A1 ENO1 EZR FLNA FST GANAB GNB2 GPC4 HMGB1 HNRNPAB HNRNPU HS3ST1 HSP90AA1 HSP90AB1 HSP90B1 HSPA5 HSPA8 HSPG2 HYOU1 IGFBP4 ILF2 IPO5 IPO9 IQGAP1 ITM2B KARS1 KPNB1 KRT14 KRT19 KRT7 KRT8 LAMB3 LFNG MAGOH MAN2A1 MMP13 MYH9 MYL6 NBL1 NRP2 NUCB1 NUCLEOLIN OTUB1 P4HB PABPC1 PAFAH1B2 PAFAH1B3 PCNA PCSK9 PDIA4 PDIA6 PGAM1 PLAU PPA1 PPP2R1A PPT1 PRDX1 PRKCSH PRMT1 PSMA7 PSMD13 PSMD6 PSMD7 PTGFRN PTMA PTPRF RAB11A RACK1 RANBP1 RANGAP1 RBBP7 RCC2 RPLP0 RPS12 RPS18 RPSA S100A11 SDCBP SEMA3B SEPTIN11 SERPINE1 SF3B3 SFN SIL1 SMU1 SNRPD3 SNU13 ST13 SYNCRIP TAGLN2 TFG THBS1 TINAGL1 TKT TPI1 TPM3 TPT1 TTLL12 TXNDC5 TXNL1 VCP VPS35 YWHAE YWHAG YWHAH YWHAQ YWHAZ

Column: srep37606-s5.xlsx-All_Gene_Names-Gene_names_of_up-regulate_protein
Caption: Supplemental Table S4
Genes (13): APLP2 B4GALT4 CDH3 COL18A1 CTSD DNAJB11 HSPG2 LAMB3 LFNG NUCLEOLIN PLAU PPT1 SEMA3B

Column: srep37606-s5.xlsx-All_Gene_Names-Gene_names_of_down-regulate_protein
Caption: Supplemental Table S4
Genes (148): ACTN1 ACTN4 ACTR2 ACTR3 AHCY AHSA1 ANP32A APP APRT ARCN1 ARPC1B ARPC2 ATP6AP2 BMP1 BUB3 BZW2 CALM1 CALR CALU CAPRIN1 CAPZB CCN1 CCT3 CCT7 CCT8 CFL1 CHID1 CLIC1 CLIC4 CLSTN1 COL4A1 COPA COPE COPS4 COPS5 DAG1 DDB1 DPYSL2 EEF1G EEF2 EFEMP2 EIF2S1 EIF2S3 EIF3D EIF3E EIF3I EIF3L EIF3M EIF4A1 ENO1 EZR FLNA FST GANAB GNB2 GPC4 HMGB1 HNRNPAB HNRNPU HS3ST1 HSP90AA1 HSP90AB1 HSP90B1 HSPA5 HSPA8 HYOU1 IGFBP4 ILF2 IPO5 IPO9 IQGAP1 ITM2B KARS1 KPNB1 KRT14 KRT19 KRT7 KRT8 MAGOH MAN2A1 MMP13 MYH9 MYL6 NBL1 NRP2 NUCB1 OTUB1 P4HB PABPC1 PAFAH1B2 PAFAH1B3 PCNA PCSK9 PDIA4 PDIA6 PGAM1 PPA1 PPP2R1A PRDX1 PRKCSH PRMT1 PSMA7 PSMD13 PSMD6 PSMD7 PTGFRN PTMA PTPRF RAB11A RACK1 RANBP1 RANGAP1 RBBP7 RCC2 RPLP0 RPS12 RPS18 RPSA S100A11 SDCBP SEPTIN11 SERPINE1 SF3B3 SFN SIL1 SMU1 SNRPD3 SNU13 ST13 SYNCRIP TAGLN2 TFG THBS1 TINAGL1 TKT TPI1 TPM3 TPT1 TTLL12 TXNDC5 TXNL1 VCP VPS35 YWHAE YWHAG YWHAH YWHAQ YWHAZ
